Paper: PMC4231734
Gene lists read by software from the paper's tables and supplementary files (Rummagene). Names were converted to human gene symbols, whatever the organism studied; row order is not kept.

Column: gku810.nxml--Unnamed_0; supp_gku810_nar-01318-v-2014-File002.docx-4-Unnamed_0
Caption: Predictive performance of FLR and D-s score varied between the 2**1**  auROC and Sensitivity at 1% FPR values for D-s and FLR for each TFTFE2F4NFY-ANFY-BNRF1RFX5ZNF143BHLHE40USF1USF2YY1CTCFMEF2ANRSFPAX5PU1SP1SRFTCF3ZEB1C-MYCMAX
Genes (18): MAX ZEB1 YY1 BHLHE40 TCF3 E2F4 NRF1 ZNF143 RFX5 TF REST SRF CTCF SP1 USF2 PAX5 USF1 MEF2A

Column: supp_gku810_nar-01318-v-2014-File002.docx-0-Transcription_Factor_Name
Caption: SUPPLEMENTARY DATA
Genes (17): CTCF SP1 USF2 MAX RFX1 E2F4 ZEB1 YY1 BHLHE40 NFYB NFYA NRF1 SRF USF1 MEF2A ZNF143 TCF3

Column: supp_gku810_nar-01318-v-2014-File002.docx-1-Factor_Name
Caption: SUPPLEMENTARY DATA
Genes (18): SRF E2F4 KLF4 NFYB TCF3 ZEB1 RFX5 NRF1 SP1 USF1 MAX YY1 ZNF143 CTCF NFYA BHLHE40 USF2 MEF2A
